Source: Rummagene, which extracts columns of genes from supplementary tables. Genes are given as human symbols even where the study used another organism, and not in the table's order.

Genes (11): ELL2, SULT1A1, MTFR1L, CCR3, SH2B1, CEP192, TRIM58, ACTA2, MPPE1, HLA-DPA1, ANKRD22
Column: fgene-10-00181.nxml--Unnamed_3
Caption: SNPs, only 11 genes showed significant differential expression, including 5 up-regulated and 6 down-regulated (**Table 1**)  Summary of JIA GWAS loci targeted genes in neutrophilsGeneMTFR1LTRIM58CCR3ELL2HLA-DPA1ACTA2ANKRD22SH2B1SULT1A1MPPE1CEP192

Paper: PMC6445851
